Gene lists read by software from the paper's tables and supplementary files (Rummagene). Names were converted to human gene symbols, whatever the organism studied; row order is not kept.

Genes (2054): A1BG AANAT ABCA1 ABCB4 ABCC1 ABCC3 ABCC9 ABCD2 ABHD11 ABHD15 ABLIM2 ABO ACAN ACAP1 ACHE ACKR4 ACOT11 ACOXL ACP3 ACP5 ACRBP ACSL6 ACSS1 ACTA2 ACVRL1 ADAM12 ADAM28 ADAMTS10 ADAMTS2 ADAMTS4 ADAMTS9 ADAMTSL4 ADAP1 ADAP2 ADCY3 ADCY4 ADGRA2 ADGRE2 ADGRE5 ADGRG5 ADGRL4 ADIRF ADORA2A ADORA2B ADRB2 ADTRP AEBP1 AFAP1L2 AFF3 AGAP2 AIF1 AIFM3 AIM2 AJUBA AK4 AK5 AK8 AKAP19 AKAP7 AKNA AKR1C3 ALDH1B1 ALDH3B1 ALDH3B2 ALOX5 ALOX5AP AMN1 AMPD1 AMPD3 AMZ1 ANGPT1 ANGPTL2 ANGPTL6 ANK1 ANKRD44 ANO1 ANPEP ANTXR1 ANXA2R AOAH AP1M2 AP1S2 AP1S3 AP3M2 APBA2 APMAP APOBEC3C APOBEC3D APOBEC3G APOBEC3H APOC1 APOE APOLD1 APOM APOO AQP1 ARAP2 ARAP3 AREG ARHGAP15 ARHGAP22 ARHGAP23 ARHGAP24 ARHGAP25 ARHGAP29 ARHGAP30 ARHGAP31 ARHGAP42 ARHGAP44 ARHGAP9 ARHGEF1 ARHGEF15 ARHGEF17 ARHGEF25 ARHGEF3 ARID3A ARID5A ARID5B ARL11 ARMC12 ARSA ARSI ASB15 ASB9 ASGR2 ASIP ASPN ATAD3C ATP1A2 ATP1A3 ATP1B2 ATP2A3 ATP6V1B2 ATP8A1 ATP8B4 AVPR1A AVPR2 AXIN1 AZGP1 AZIN2 B3GNT7 B4GALT7 B9D1 BACH2 BANK1 BATF BCAM BCAS4 BCL11A BCL11B BCL2 BCL2A1 BCL2L10 BCL6B BCR BDH1 BEND4 BEND5 BEND6 BEX5 BFSP2 BICC1 BIN1 BIN2 BIRC3 BLK BLNK BMAL1 BMP6 BNC2 BNIP3 BOC BOLA2 BORCS6 BRSK1 BSCL2 BSPRY BST1 BTBD3 BTK BTLA BUB3 C11orf21 C11orf24 C11orf71 C11orf96 C12orf42 C12orf75 C16orf54 C17orf107 C19orf73 C19orf84 C1QA C1QB C1QC C1QTNF1 C1QTNF4 C1R C1S C1orf115 C1orf162 C1orf21 C1orf56 C3 C3AR1 C5AR1 C5AR2 C6orf132 C9orf152 CA5A CACNA1F CACNA1H CACNA2D1 CACNA2D3 CACNA2D4 CACNB2 CALCRL CALML4 CALML5 CALN1 CAMK2N1 CAMK4 CAP2 CAPN12 CARD10 CARD11 CARD9 CASKIN2 CASP10 CASP5 CASP8 CASS4 CATSPER1 CBFA2T3 CBLB CBLC CBR3 CBX6 CCDC102B CCDC141 CCDC144A CCDC152 CCDC175 CCDC62 CCDC8 CCDC80 CCL17 CCL26 CCL4 CCL5 CCND3 CCNH CCNJL CCR1 CCR10 CCR2 CCR4 CCR5 CCR6 CCR7 CCRL2 CCSER1 CD101 CD14 CD160 CD163 CD163L1 CD180 CD19 CD1A CD1B CD1C CD1D CD1E CD2 CD200 CD200R1 CD207 CD22 CD226 CD24 CD244 CD247 CD27 CD28 CD300A CD300C CD300LB CD300LF CD33 CD34 CD37 CD38 CD3D CD3E CD3G CD4 CD40LG CD5 CD52 CD55 CD6 CD68 CD69 CD7 CD72 CD79A CD79B CD83 CD84 CD86 CD8A CD8B CD93 CD96 CDC14A CDC14B CDC42SE1 CDC42SE2 CDCA7L CDH1 CDH11 CDH24 CDH5 CDH6 CDIP1 CDK18 CDKN1B CDKN2D CDS1 CEACAM21 CEACAM4 CEBPA CEMIP CEP120 CEP128 CEP15 CEP70 CEP78 CEP85 CERCAM CERS4 CFI CHAC1 CHAF1A CHCT1 CHDH CHGB CHI3L2 CHL1 CHML CHMP4C CHN1 CHN2 CHRNE CHST12 CHST2 CHST7 CIBAR2 CIITA CILP CKLF CLDN15 CLDN4 CLDN7 CLDND2 CLEC10A CLEC12A CLEC14A CLEC17A CLEC18A CLEC1A CLEC2B CLEC2D CLEC4A CLEC4E CLEC4F CLEC5A CLEC6A CLEC7A CLEC9A CLECL1 CLGN CLIC2 CLIC3 CLIP3 CLMB CLMP CLPSL2 CLSTN2 CLTCL1 CLYBL CMC1 CMTM6 CMYA5 CNFN CNKSR2 CNKSR3 CNOT6L CNR2 CNTN4 COCH COL10A1 COL11A1 COL12A1 COL14A1 COL15A1 COL16A1 COL18A1 COL19A1 COL1A1 COL1A2 COL3A1 COL4A3 COL5A1 COL5A2 COL6A1 COL6A3 COL8A1 COL8A2 COLQ COMP COMTD1 COPZ2 COQ10A CORO1A COX4I2 COXFA4L2 COXFA4L3 CPA6 CPE CPLX1 CPNE5 CPNE7 CPTP CPVL CPXM2 CR1 CR2 CRACR2B CRADD CRB3 CREB3L2 CREB3L4 CRELD2 CREM CRIP3 CRTAM CRYAB CRYBG3 CSF1R CSF2RA CSF3R CSGALNACT1 CSMD2 CSPG4 CSRNP3 CSRP2 CST7 CTHRC1 CTLA4 CTNNBIP1 CTSK CTSS CTSW CUL9 CX3CR1 CXCL12 CXCL16 CXCL17 CXCL2 CXCL3 CXCL8 CXCR2 CXCR3 CXCR4 CXCR5 CYBB CYBRD1 CYFIP2 CYP1B1 CYP27A1 CYP2J2 CYP2S1 CYP4B1 CYP4F22 CYP4X1 CYRIA CYRIB CYSLTR1 CYTIP CYYR1 DAAM2 DACT3 DAPK1 DAPK2 DAPP1 DCHS1 DCN DEF6 DENND1C DENND2D DENND5B DENND6B DEPDC5 DERL3 DGAT2 DGKA DGKB DHCR24 DHCR7 DIO1 DIO2 DIP2A DIRAS1 DKK1 DKK3 DLEU7 DLGAP3 DLL1 DLX5 DMD DMXL1 DMXL2 DNAAF1 DNALI1 DNASE1L3 DNM1 DOC2B DOCK6 DOCK9 DOK2 DOK3 DOK7 DPEP1 DPEP2 DPT DPY19L2 DPYSL3 DRC2 DSCAML1 DSP DTHD1 DUS2 DUSP16 DUSP26 DUSP4 DYNC2I2 DZIP1 E2F5 EAF2 EBF1 EBF2 EBI3 ECE1 ECE2 ECHDC3 ECM1 EDARADD EDEM1 EDNRA EDNRB EEIG1 EFEMP2 EFHD1 EFNA3 EFNA4 EGFL6 EGFL7 EGFLAM EGLN3 EHD2 EIF2AK3 ELAPOR1 ELAVL4 ELF1 ELF3 ELFN1 ELK3 ELMOD1 ELOVL6 EMB EMCN EMILIN1 EMILIN2 EML4 EML6 ENG ENHO ENO3 ENPEP EOGT EOMES EPB41L4A EPB41L4B EPCAM EPDR1 EPHA1 EPHA3 EPHA4 EPHB2 EPHB4 EPN3 EPS8 EQTN ERBB2 ERG ERLEC1 ERLN ESAM ESR1 ESR2 ESRP1 ESRP2 ETS2 ETV1 ETV2 ETV3 ETV6 EVL EXOC3L4 F12 FAABTP FAAH2 FABP3 FABP4 FADS2 FAM107B FAM110D FAM117B FAM124A FAM13C FAM162B FAM167B FAM169A FAM171A1 FAM171B FAM177B FAM180A FAM184A FAM219A FAM229B FAM24B FAM53B FAP FAS FASLG FASN FASTKD1 FAT1 FBLIM1 FBLN1 FBLN2 FBLN7 FBP1 FBXL13 FBXO16 FBXO27 FBXO31 FBXO41 FCER1A FCER1G FCER2 FCGR1A FCGR2A FCHSD1 FCHSD2 FCMR FCRL1 FCRL2 FCRL3 FCRL4 FCRL5 FCRL6 FCRLA FGD2 FGD3 FGD5 FGF10 FGF7 FGFBP2 FGL2 FHL2 FHOD3 FIBIN FICD FKBP10 FKBP11 FKBP1C FKBP2 FLT1 FLT3 FLT3LG FLVCR2 FMNL2 FMO1 FMOD FNDC1 FNDC3A FOLR1 FOXA1 FOXC2 FOXL1 FOXL2 FOXP2 FOXS1 FPR1 FPR3 FRMD3 FRMD6 FRZB FSD1 FST FSTL1 FUT7 FXYD1 FXYD2 FXYD3 FYN FZD1 FZD4 FZD6 G0S2 G3BP2 GAB1 GALE GALNT18 GAPT GARIN5A GAS1 GATA2 GATA3 GCA GCAT GCK GCSAM GFI1 GFPT2 GGA2 GGCT GGT6 GHRL GIPC2 GJA4 GJB1 GJB2 GJC1 GK5 GLI3 GLIS1 GLIS2 GLT8D2 GLYATL2 GM2A GMPPB GNA13 GNA15 GNB3 GNB5 GNG11 GNG2 GNG7 GNLY GOLGA8N GOLGA8Q GPAT3 GPC6 GPER1 GPLD1 GPR132 GPR146 GPR157 GPR160 GPR171 GPR18 GPR183 GPR31 GPR35 GPR52 GPR65 GPR84 GPRC5B GPRC5C GPRIN3 GPX8 GRAMD1B GRAP2 GRB10 GREM1 GRHL2 GRIA3 GRID1 GRTP1 GSTM2 GUCY1A2 GUCY2D GZMA GZMB GZMH GZMK GZMM H1-2 H2AC11 H2AC12 H2AC19 H2AC6 H2AC8 H2BC11 H2BC12 H2BC5 H4C16 H4C4 H4C8 HAUS3 HBD HCAR2 HCAR3 HCK HCST HDAC9 HEG1 HELB HELQ HEPH HERPUD1 HERPUD2 HEY2 HEYL HHIPL1 HIGD1B HILPDA HK3 HLA-DMB HLA-DOA HLA-DOB HLA-DPA1 HLA-DPB1 HLA-DQA1 HLA-DQA2 HLA-DQB1 HLA-DQB2 HLA-DRA HLX HMCN1 HMGA1 HMGB3 HMOX1 HNRNPLL HOMER2 HOPX HOXD1 HOXD10 HOXD3 HOXD8 HOXD9 HPCAL4 HPGD HPSE HS3ST3A1 HS3ST3B1 HSD17B8 HSF5 HSH2D HSPA12B HSPA13 HSPA1L HSPB2 HSPG2 HTR1F HTR3A HTRA3 HTRA4 HVCN1 HYAL2 HYI ICAM2 ICOS ICOSLG ID4 IDO1 IFI30 IFNAR2 IFNG IFNL1 IFNLR1 IFT57 IGF2BP2 IGFBP6 IGFLR1 IGLL1 IGLL5 IGLON5 IGSF6 IKZF1 IKZF3 IL12RB1 IL16 IL17RC IL18 IL18R1 IL18RAP IL1RN IL2 IL20RA IL21R IL23A IL27RA IL2RB IL2RG IL32 IL3RA IL7 IL7R IL9R INAFM1 INHBA INPP1 INPP4A INPP5D INPP5F INSIG1 INSR IPCEF1 IPO11 IQCJ-SCHIP1 IRAG1 IRAK2 IRF4 IRF5 IRF7 IRF8 IRGM ISG20 ISLR ISYNA1 ITGA1 ITGA11 ITGA4 ITGA5 ITGA6 ITGA7 ITGAE ITGAL ITGAM ITGAX ITGB4 ITGB5 ITGB7 ITGBL1 ITK ITM2A ITM2C ITPRIPL1 JADE2 JADE3 JAG1 JAK2 JAK3 JAKMIP2 JAM2 JAML JCHAIN JSRP1 KANK2 KANK3 KBTBD8 KCNA3 KCNE1 KCNE4 KCNH2 KCNH8 KCNJ8 KCNK12 KCNMA1 KCNN1 KCTD1 KDM4B KHDRBS2 KHK KIAA0319 KIAA1549L KIF17 KIF19 KIF21A KIF21B KIR2DL3 KIR3DL2 KLC3 KLF12 KLF13 KLHDC4 KLHL23 KLHL28 KLHL6 KLK1 KLK2 KLK4 KLLN KLRB1 KLRC1 KLRC2 KLRD1 KLRF1 KLRG1 KNTC1 KPNA5 KRT18 KRT7 KRT8 LAG3 LAIR1 LAIR2 LAMA1 LAMA5 LAMP3 LAT LAT2 LAX1 LCK LCN8 LCP2 LDB2 LDHD LDLRAD4 LEF1 LEPROTL1 LGALS12 LGALS2 LGALS9B LGALS9C LGALSL LGI4 LHFPL2 LILRA6 LILRB1 LILRB2 LILRB3 LILRB4 LIM2 LIME1 LIMS2 LIN7A LIN7B LINGO1 LINS1 LIPA LMAN1 LMF1 LMOD1 LOX LOXL1 LOXL3 LPAR1 LPAR2 LPAR6 LPIN2 LRP1 LRRC15 LRRC2 LRRC24 LRRC25 LRRC32 LRRC43 LRRC7 LRRK1 LRTOMT LST1 LTB LTBP2 LUM LURAP1L LY6K LY75 LY86 LY9 LYAR LYN LYPD1 LYPD3 LYZ LZTS1 MACROD2 MAFB MAGI1 MAL MAL2 MAN2B1 MANEA MANF MANSC1 MAP1B MAP2 MAP2K6 MAP3K14 MAP3K7CL MAP4K1 MAP7 MAPK11 MARK1 MAST4 MATCAP2 MATK MB MBP MCAT MCCC1 MCEE MCF2L MCM5 MCOLN2 MCTP1 MCTP2 MED12L MEF2C MEI1 MERTK MESP1 MEST MET METTL4 MFAP2 MFAP3 MFAP5 MFHAS1 MFSD1 MGAM MGST1 MIB2 MIF4GD MILR1 MIXL1 MLC1 MLLT3 MME MMP11 MMP15 MMP19 MMP2 MMP25 MMP3 MMRN2 MNDA MOB1B MOCS1 MOGAT1 MORN2 MPEG1 MPP1 MPZL3 MRPS31 MS4A1 MS4A4A MS4A4E MS4A6A MS4A7 MSMO1 MSR1 MSX2 MTA1 MTFR1 MTHFD2L MTSS1 MTUS1 MUCL1 MXRA5 MXRA8 MYB MYBL1 MYCBP MYCL MYCT1 MYL2 MYL4 MYLK MYO1B MYO1F MYO1G MYOM1 MYOM2 MZB1 N4BP2 NAALAD2 NAGA NAIP NAP1L2 NAP1L3 NAP1L5 NAPSA NBL1 NBPF10 NCALD NCAM1 NCAM2 NCF1 NCF2 NCKAP5 NCMAP NCR1 NCR3 NDRG2 NEB NEGR1 NELL2 NEURL1B NFAM1 NFASC NFATC4 NGF NHERF2 NHSL3 NIBAN1 NIBAN3 NKD2 NKG7 NLRC3 NLRC4 NLRC5 NME1-NME2 NME8 NMNAT2 NMUR1 NOPCHAP1 NOS3 NOSTRIN NOTCH3 NOX4 NPDC1 NPFFR1 NPL NPR1 NPR2 NQO1 NR2F2 NR3C1 NR4A3 NR5A2 NRARP NRIP2 NRK NRL NRROS NRXN2 NTM NTNG1 NTRK2 NUCB2 NUDT8 NUGGC NUP210 NUPR2 OASL OCIAD2 OLAH OLFM1 OLFML2A OLFML3 OLR1 OMD OPN3 OPRL1 OR51E1 ORAI2 OSCAR OSM OTOA OVOL1 OXCT2 OXNAD1 P2RX1 P2RX5 P2RX7 P2RY10 P2RY14 P2RY8 P3H3 P3H4 P4HA2 P4HA3 PABIR3 PACSIN3 PAFAH1B3 PAG1 PAIP2B PAK1 PAK4 PALM2AKAP2 PALMD PAOX PAQR4 PARD6A PARM1 PARP15 PARP8 PASK PATL2 PAX5 PBX4 PBXIP1 PCDH18 PCDH7 PCDH9 PCDHGA7 PCDHGB4 PCED1B PCYOX1L PDCD1 PDCD1LG2 PDCD4 PDE1A PDE3A PDE3B PDE5A PDGFA PDGFRA PDGFRB PDGFRL PDK1 PDPN PDZD4 PDZRN3 PECAM1 PERP PEX11A PEX7 PFN2 PGAP1 PGAP4 PGBD4 PGF PGLYRP2 PHACTR1 PHGDH PHTF2 PIERCE1 PIGB PIGR PIK3AP1 PIK3CD PIK3CG PIK3IP1 PIK3R3 PIKFYVE PILRA PIM2 PIP PIP4K2A PIP5K1B PITPNC1 PIWIL1 PKHD1L1 PKIB PKN3 PKP3 PKP4 PLA2G6 PLA2G7 PLA2R1 PLAAT1 PLAAT4 PLAC8 PLAC9 PLAGL2 PLAT PLAUR PLBD1 PLCB1 PLCE1 PLCXD2 PLD4 PLEK PLEKHG1 PLEKHH3 PLN PLPP1 PLPP2 PLPP4 PLPP5 PLTP PLVAP PLXDC1 PM20D1 PNMA2 PNMA3 PNMA5 PNOC PNPLA4 PODN PODNL1 PODXL PODXL2 POGLUT2 POLB POLR3H PON3 POPDC2 POSTN POU2AF1 POU2F2 PPFIA3 PPM1J PPP1R12B PPP1R14A PPP1R16B PPP1R2 PPP1R3C PPP1R3F PPP2R2B PPP2R5C PPP3CC PPY PRCD PRDM1 PRDM15 PRDM6 PRDX4 PREB PRELP PREX2 PRF1 PRICKLE1 PRKAR2B PRKCB PRKCH PRKCQ PRKG1 PRKX PRMT9 PROC PROX2 PRPSAP2 PRR15L PRR16 PRR36 PRR5L PRRT2 PRRX1 PRRX2 PRSS16 PRSS57 PRTFDC1 PSAT1 PSPH PSTPIP1 PSTPIP2 PTAFR PTGDR PTGER2 PTGER4 PTGFRN PTGIR PTGS1 PTHLH PTK2 PTN PTP4A3 PTPN20 PTPN22 PTPN4 PTPN7 PTPRB PTPRC PTPRE PTPRF PTPRM PTPRO PTPRZ1 PVRIG PXK PXMP4 PYCR1 PYGM PYHIN1 QPCT QPRT QRSL1 RAB20 RAB25 RAB27A RAB27B RAB29 RAB30 RAB33A RAB37 RAB38 RAB39B RAB3D RAB6B RAB6C RAB7B RAC2 RALGAPA2 RALGPS2 RAMP2 RAMP3 RAPGEF3 RAPGEF4 RAPGEF5 RAPGEF6 RARB RARRES2 RASA3 RASA4 RASAL3 RASD2 RASEF RASGRP1 RASGRP2 RASGRP4 RASL11A RASL12 RASSF2 RASSF4 RASSF5 RASSF6 RAVER2 RBFOX3 RBM11 RBM20 RBP7 RBPMS2 RCAN1 RCAN2 RCAN3 RCN3 RCSD1 REEP6 REM1 RENBP RERG RFFL RGCC RGL3 RGL4 RGS14 RGS17 RGS18 RGS22 RGS5 RGS9 RHBDD1 RHBDD2 RHEBL1 RHOD RHOF RHOH RHOJ RHOV RIC3 RIMS3 RIPK2 RLN1 RNASE1 RNASE6 RNF103-CHMP3 RNF125 RNF130 RNF144B RNF152 RNF166 RNF168 RNF19A RNF39 ROBO4 ROR2 RORA RPEL1 RPH3AL RPS6KA1 RPS6KA2 RPS6KA4 RRAS2 RSBN1 RTKN RTKN2 RTN1 RTN4RL1 RUBCN RUFY4 RUNDC3B RUNX3 RWDD2A RYR2 S100A3 S100B S100P S1PR1 S1PR3 S1PR4 S1PR5 SAC3D1 SAMD10 SAMD3 SAMSN1 SARAF SARDH SATB1 SATB2 SC5D SCAMP5 SCARF1 SCARF2 SCD SCG5 SCIMP SCML4 SCNN1B SDC3 SDC4 SDF2L1 SDK1 SDR16C5 SDS SEC11C SEC24A SEL1L SEL1L3 SELENBP1 SELL SEMA4D SEMA5B SEMA6A SEMA6B SEMA7A SERHL2 SERINC2 SERPINA1 SERPINE2 SERPINF2 SERPINI1 SERTAD4 SESN3 SEZ6L SFI1 SFRP2 SFRP4 SFXN1 SGCD SGTB SH2B3 SH2D1A SH2D1B SH2D2A SH3BGRL2 SH3BP1 SH3D19 SH3YL1 SHANK3 SHE SHISA8 SHROOM4 SHTN1 SIDT1 SIGLEC1 SIGLEC10 SIGLEC5 SIGLEC6 SIGLEC9 SIL1 SIPA1L1 SIRAL2 SIRPA SIRPB2 SIRPG SIT1 SIX1 SKAP1 SLA SLA2 SLAIN1 SLAMF1 SLAMF6 SLAMF7 SLAMF8 SLC10A6 SLC11A1 SLC12A5 SLC12A7 SLC15A3 SLC15A4 SLC16A10 SLC17A9 SLC1A3 SLC1A4 SLC22A31 SLC25A10 SLC29A2 SLC2A5 SLC2A9 SLC31A2 SLC35D1 SLC35D4 SLC35G2 SLC37A2 SLC38A11 SLC38A5 SLC41A2 SLC43A2 SLC47A1 SLC4A8 SLC5A6 SLC6A12 SLC6A16 SLC7A2 SLC7A7 SLC8A1 SLC9A7 SLCO2A1 SLCO4C1 SLCO5A1 SLF1 SLFN12L SLFN13 SLIT1 SLIT3 SLPI SMAD1 SMAD9 SMCHD1 SMCO2 SMIM14 SMIM22 SMIM43 SMO SMOC1 SMPD3 SMPDL3B SNCG SNN SNX10 SNX2 SNX20 SNX22 SOBP SOCS1 SOD3 SOWAHD SOX17 SOX5 SOX7 SP110 SP140 SP4 SPAG4 SPATC1 SPCS2 SPCS3 SPDEF SPDYA SPDYC SPI1 SPIB SPINT1 SPINT2 SPN SPNS3 SPOCK1 SPOCK2 SPON1 SPON2 SPP1 SPR SPRY1 SQLE SRD5A1 SRPRB SRPX2 SRRM3 SSC5D SSH2 SSPN SSR3 SSR4 SSTR2 ST18 ST6GAL1 ST6GALNAC3 ST6GALNAC4 STAC3 STAG3 STAMBPL1 STAP1 STAP2 STARD3NL STARD5 STARD8 STAT4 STAT5A STAT5B STC1 STEAP1 STK17A STK17B STK26 STK33 STK4 STMN2 STOX1 STRIP2 STT3A STXBP1 SULF1 SULT1C4 SUPT3H SUSD1 SUSD3 SYNDIG1 SYNGR4 SYNM SYNPO SYNPO2 SYT12 SYTL1 SYTL3 SYVN1 TACSTD2 TAGAP TAMALIN TANC1 TANK TAOK2 TAPBPL TAS1R3 TASL TBC1D10C TBC1D4 TBCC TBCD TBCEL TBX19 TBX2 TBX21 TBX5 TBXA2R TBXAS1 TC2N TCAF2 TCEA3 TDRP TEAD4 TEK TENM3 TENM4 TESK2 TESPA1 TET2 TFAP2A TFAP2B TFDP2 TFEB TFEC TGFBR3L TGM2 THBS2 THEM4 THEMIS THEMIS2 THSD7A TIE1 TIFAB TIGD3 TIGIT TINAGL1 TIPE2 TJP3 TKTL1 TLCD1 TLK1 TLR1 TLR10 TLR2 TLR4 TLR8 TLX2 TM4SF18 TM6SF1 TM6SF2 TM7SF2 TM9SF1 TMC6 TMC8 TMED8 TMEM116 TMEM119 TMEM120B TMEM150B TMEM154 TMEM156 TMEM177 TMEM182 TMEM243 TMEM254 TMEM255B TMEM40 TMEM71 TMEM74B TMEM88 TMEM97 TMIGD2 TMPRSS13 TMTC1 TNF TNFAIP1 TNFAIP2 TNFAIP3 TNFAIP8 TNFRSF10C TNFRSF10D TNFRSF13B TNFRSF13C TNFRSF17 TNFRSF1B TNFRSF25 TNFSF13B TNFSF14 TNFSF15 TNFSF8 TNIK TNIP3 TNNI2 TNS1 TNS2 TOM1L1 TOP6BL TOR3A TOX TOX2 TP53INP1 TPBG TPD52 TPD52L1 TPH1 TPPP3 TPRG1 TPST1 TPST2 TRABD2A TRAF1 TRAF3 TRAF3IP3 TRAT1 TREM1 TREM2 TREML2 TRIB3 TRNP1 TRPC6 TRPV3 TSEN54 TSHR TSKS TSPAN12 TSPAN18 TSPAN32 TSPAN33 TTC24 TTC38 TTC39A TTC39C TTN TTYH2 TUBA4A TUBB4A TVP23A TXK TXLNB TXNDC11 TXNDC15 TXNDC5 TYROBP UBASH3A UBE2F UBE2J1 UCHL1 UGT8 UPK3A UQCC3 USP28 UTS2 UVRAG UXS1 VAMP2 VASN VCAN VCPKMT VGLL3 VMO1 VNN1 VNN2 VPREB3 VSIG1 VSIG4 VSIG8 VSNL1 VWA1 VWF WDFY4 WDR49 WIPF1 WNT10A WNT16 WNT2 WT1 WWTR1 XBP1 XCL1 XCL2 XPO4 XYLB YPEL1 ZAP70 ZBP1 ZBTB12 ZBTB16 ZBTB18 ZBTB25 ZBTB7B ZC3H12D ZFAT ZFHX4 ZFYVE28 ZGLP1 ZMAT4 ZMYND15 ZNF10 ZNF101 ZNF107 ZNF215 ZNF235 ZNF256 ZNF257 ZNF276 ZNF280C ZNF318 ZNF385A ZNF385B ZNF395 ZNF432 ZNF469 ZNF564 ZNF571 ZNF578 ZNF600 ZNF671 ZNF683 ZNF695 ZNF736 ZNF749 ZNF804A ZNF831 ZNF852 ZNF879 ZNF888 ZP1 ZSWIM3
Column: 41467_2025_62593_MOESM3_ESM.xlsx-DCIS_gene_signatures-Gene

Genes (1887): A1BG AATF ABCA1 ABCA7 ABCB9 ABCC3 ABCG1 ABHD14B ABI3BP ABRAXAS1 ABTB2 ACAP1 ACCS ACE2 ACKR1 ACKR4 ACP5 ACRBP ACSL5 ADAM12 ADAM33 ADAM8 ADAMTS10 ADAMTS13 ADAMTS2 ADAMTSL1 ADAMTSL2 ADAP2 ADARB1 ADCY1 ADCY3 ADCY7 ADD2 ADGRG6 ADH1B ADH1C ADORA3 ADPGK ADPRM ADRA1B ADRA2A AEBP1 AFAP1 AGPAT4 AHSP AIF1 AIFM3 AIP AKNA AKR1A1 ALCAM ALDH18A1 ALDH1A1 ALDH1L2 ALDH3B1 ALOX15B ALOX5 AMDHD2 AMMECR1 AMPD3 ANGPT1 ANGPTL2 ANGPTL4 ANGPTL7 ANKEF1 ANKRD13A ANKRD13B ANKRD13D ANKRD27 ANKRD54 ANKRD6 ANPEP ANTXR1 ANXA2R AOAH AP1B1 AP2A2 AP5Z1 APAF1 APBA1 APBB1IP APBB3 APEX2 APLF APLNR APMAP APOBEC3D APOBEC3F APOBEC3G APOC1 APOE APOL3 APRT AQP9 ARAP1 ARF5 ARFGAP1 ARFIP1 ARFIP2 ARHGAP11A ARHGAP15 ARHGAP18 ARHGAP25 ARHGAP30 ARHGAP4 ARHGAP45 ARHGAP9 ARHGDIA ARHGDIB ARHGEF1 ARHGEF19 ARHGEF4 ARHGEF40 ARHGEF5 ARID3A ARID5A ARL4C ARL6 ARMC12 ARMC9 ARPC1B ARPC5 ARRB2 ARRDC2 ARRDC3 ARRDC4 ARSA ARSJ ART4 ASMTL ASPA ASPN ASS1 ATAT1 ATG16L2 ATG7 ATP10A ATP10D ATP13A1 ATP1B2 ATP6V1A ATP6V1E2 ATP6V1G2 ATP8B2 ATP8B4 ATXN7L1 AXIN1 B3GAT3 BACE1 BACE2 BAG4 BAIAP3 BASP1 BATF BATF3 BAZ1A BCAN BCAT1 BCL2L11 BEAN1 BEND6 BET1L BHLHE22 BICC1 BID BIN2 BLNK BLOC1S3 BLOC1S4 BLVRB BMF BMP1 BMP4 BMP6 BMX BOC BOK BORA BORCS5 BORCS8 BRD3OS BRF1 BSCL2 BTBD10 BTBD2 BTK BTN2A2 BTN3A1 BTN3A3 C11orf24 C11orf96 C11orf98 C12orf75 C16orf54 C17orf100 C19orf25 C1QC C1QTNF3 C1QTNF4 C1QTNF6 C1QTNF9 C1RL C1orf162 C1orf198 C2 C3AR1 C3orf38 C4orf54 C5 C5AR1 C8orf58 CA11 CABLES1 CACNB1 CALHM2 CALHM6 CANT1 CAP1 CAPG CAPN11 CAPN5 CAPS CAPZA1 CARD9 CASP2 CASP4 CASP8 CC2D1B CCDC102A CCDC125 CCDC136 CCDC137 CCDC146 CCDC149 CCDC152 CCDC17 CCDC171 CCDC183 CCDC22 CCDC24 CCDC30 CCDC86 CCDC88C CCL14 CCL18 CCL21 CCL26 CCL4 CCL5 CCM2 CCN1 CCN2 CCN4 CCNF CCNJ CCNK CCR1 CCR2 CCRL2 CD14 CD163 CD180 CD1D CD2 CD200R1 CD209 CD226 CD247 CD248 CD27 CD2BP2 CD300A CD300LF CD302 CD33 CD37 CD38 CD3D CD3E CD3G CD4 CD44 CD48 CD52 CD53 CD6 CD68 CD7 CD72 CD84 CD86 CD8A CD8B CDAN1 CDC25B CDC42EP1 CDC42EP5 CDC6 CDCP1 CDH11 CDH24 CDK10 CDK14 CDK2 CDKL1 CDKN1A CDO1 CDR2 CEBPA CEMIP CENPE CENPL CENPP CENPU CEP164 CERCAM CFB CFH CFP CHAF1A CHCHD6 CHD3 CHEK1 CHEK2 CHID1 CHST15 CHST6 CIDEB CILP2 CIMAP1B CKLF CLDN11 CLDN15 CLDN5 CLEC10A CLEC11A CLEC2D CLEC4A CLIP3 CLMP CLN3 CLN6 CLPB CLSTN2 CMIP CMKLR1 CMTM4 CMTM7 CNEP1R1 CNFN CNKSR2 CNN1 CNN2 CNP CNPY2 CNPY3 CNTNAP1 CNTRL COL12A1 COL14A1 COL16A1 COL1A1 COL28A1 COL3A1 COL4A3 COL4A4 COL5A1 COL5A2 COL5A3 COL6A6 COL8A1 COL8A2 COLEC11 COLGALT1 COMP COPG2 CORO1A CORO7 COTL1 CPM CPNE1 CPXM1 CR1 CRABP2 CREBL2 CRELD2 CRLF3 CROCC CRTAP CRTC1 CSF1R CSF2RB CSF3R CSKMT CST6 CST7 CSTA CTHRC1 CTIF CTPS1 CTSC CTSF CTSK CTSS CTSW CXCL16 CXCR4 CXorf38 CYB561A3 CYB5R2 CYBA CYBB CYBC1 CYP19A1 CYP21A2 CYP26B1 CYP27A1 CYRIA CYTH4 CYTIP DAB2 DACT1 DACT3 DAGLB DAP DAPK1 DAPP1 DBF4 DBP DBR1 DCAF7 DCHS1 DCLRE1B DCUN1D3 DDAH2 DDIT3 DDX11 DEAF1 DEF6 DEFA3 DENND1C DENND2D DERL3 DGCR8 DGKA DGUOK DHRS1 DHRS12 DHRS9 DHX34 DIPK2B DLGAP3 DNAAF11 DNALI1 DNM1 DNPH1 DOC2A DOCK10 DOCK11 DOCK2 DOCK8 DOK1 DOK2 DOK3 DOK4 DONSON DPEP2 DPM3 DPP4 DPT DRAM1 DRC9 DSE DSEL DTD2 DTNB DTX2 DTX4 DUSP23 DYNLT5 EAF2 EBI3 ECM2 EDA2R EDEM2 EDN1 EEF2K EEIG2 EFEMP1 EFEMP2 EFS EIF3F EIF4EBP3 ELAPOR2 ELF4 ELN EMB EME2 EMILIN1 EMILIN2 EML3 EML4 EMP3 ENC1 ENPP2 ENTPD3 ENTPD7 EP400 EPB41L3 EPHB2 EPHB3 ERI1 ERICH5 ERLIN1 ERN1 ETV2 EVA1A EVA1B EVC2 EVI2A EVI2B EVL EXOC3L2 EXT2 F13A1 F2RL2 F2RL3 F8A1 FAAH FAAP100 FADS2 FAM107B FAM110A FAM13C FAM167B FAM174C FAM20A FAM20C FAM220A FAM229A FAM234B FAM32A FAM47E FAM78A FAM89B FAP FARP1 FASN FBF1 FBLN2 FBLN5 FBLN7 FBN1 FBP1 FBXL14 FBXL19 FBXO10 FBXO17 FCER1G FCGR1A FCGR2A FCGR2B FCGR3A FCGRT FCHO2 FCHSD1 FCMR FDXR FERMT1 FERMT3 FERRY3 FES FGD1 FGD2 FGD3 FHL3 FIBIN FIG4 FIRRM FJX1 FKBP10 FKBP11 FKBP1B FKBP2 FKBP8 FLRT2 FMN1 FMNL1 FMO1 FMO3 FMOD FNDC1 FNDC10 FNDC4 FOLR2 FOS FOSL1 FOXF1 FOXRED2 FPR1 FPR3 FRAT1 FRAT2 FREM1 FRMD4B FRMD8 FRZB FSCN1 FST FUCA1 FUOM FUT4 FXYD3 FXYD5 FYB1 FZD2 FZD5 FZR1 GAA GAB2 GABPB1 GADD45B GALNT10 GALNT12 GALNT15 GALNT5 GALNT6 GAS1 GATA3 GBA1 GBGT1 GBP2 GBP5 GCA GCNT1 GCNT4 GDF15 GDF6 GDPD5 GEM GEMIN4 GEMIN7 GEMIN8 GFER GFRA1 GGA2 GHDC GIMAP2 GIMAP5 GINS3 GIPC3 GLB1L GLI2 GLI3 GLIPR1 GLIS3 GLMP GMFG GMIP GNA15 GNB1L GNB4 GNLY GNPDA1 GNPNAT1 GNPTG GPATCH3 GPC3 GPC6 GPR108 GPR132 GPR137C GPR146 GPR153 GPR160 GPR161 GPR162 GPR171 GPR176 GPR183 GPR34 GPR65 GPR68 GPRIN1 GPSM3 GPX7 GPX8 GRAP GRAP2 GRB2 GRHL1 GRK2 GRK6 GSDMB GSDMD GZMA GZMK H2AC19 H2AJ H2AX H4C11 HACD4 HAPLN1 HAPLN3 HAUS1 HAUS7 HAUS8 HAVCR2 HBD HBM HCK HCLS1 HCST HDAC1 HDAC10 HDAC8 HDGFL2 HES6 HEXA HGF HID1 HLA-DMA HLA-DMB HLA-DOA HLA-DPA1 HLA-DPB1 HLA-DQA1 HLA-DQB1 HLA-DRA HLA-DRB5 HLA-F HLX HMCN1 HMCN2 HMOX1 HNMT HNRNPA1L3 HOMER3 HOXB4 HPGDS HPS6 HPSE HR HRCT1 HRH1 HS3ST1 HS3ST2 HSCB HSD17B14 HTR2B HYI ICAM1 ICOSLG ID4 IDO1 IDUA IER3 IFI16 IFI30 IFITM1 IFITM10 IFNGR2 IGF1 IGFBP2 IGFLR1 IGSF10 IGSF6 IKBIP IKBKB IKZF1 IKZF3 IL10 IL10RA IL13RA1 IL16 IL18 IL18BP IL1R1 IL20RA IL2RA IL2RB IL2RG IL32 IL6 IL7R IMPDH1 IMPDH2 INHBB INKA1 INMT INPP5D INTS4 INVS IPO4 IQCN IQGAP2 IQSEC3 IRAG2 IRAK1 IRAK4 IRF5 IRF8 ISG20 ISLR ISYNA1 ITGA10 ITGA4 ITGAL ITGAM ITGAX ITGB2 ITGBL1 ITPA ITPRIPL2 JAK3 JAML JCHAIN JDP2 JOSD2 JPT1 JRKL JUNB KATNB1 KCNAB2 KCNE3 KCNJ14 KCNJ5 KCNK13 KCNMA1 KCNT2 KCTD17 KDELR3 KIAA0040 KIAA0408 KIAA0930 KIF3C KIF7 KIT KLF16 KLF8 KLHDC4 KLHL17 KLHL2 KLHL6 KLRB1 KLRK1 KRT18 KXD1 KYNU LACC1 LAIR1 LAPTM5 LASP1 LAT LBH LCK LCP1 LCP2 LDLRAP1 LEFTY2 LFNG LGALS9 LGMN LHPP LIG1 LILRA2 LILRA6 LILRB1 LILRB2 LILRB4 LILRB5 LIMD2 LIME1 LIPA LIPT2 LMCD1 LMF1 LMNB2 LMO1 LMO2 LMO3 LMOD1 LMTK3 LOX LOXL1 LOXL2 LOXL3 LOXL4 LPAR1 LPAR2 LPAR5 LPCAT1 LPXN LRCH4 LRIG3 LRP1 LRRC17 LRRC23 LRRC24 LRRC25 LRRC27 LRRC45 LRRC75A LRRC8D LRRK1 LRTOMT LSM7 LSMEM1 LSP1 LST1 LTB LTB4R LTBP2 LTBP3 LTBR LTC4S LXN LY6G5B LY6G5C LY75 LY86 LY96 LYL1 LYN LYVE1 LYZ LZTR1 MAD1L1 MAD2L2 MAF MAFB MAFF MAGED1 MAGIX MAN1A1 MAN2B1 MANEAL MANF MAP1S MAP2K6 MAP3K12 MAP3K7CL MAP6 MAPK13 MARCKS MARCO MARVELD1 MAST3 MASTL MATN3 MAZ MBD6 MBIP MBP MBTD1 MCM5 MCOLN1 MCUB MDFI MDK MEA1 MED16 MED26 MED8 MEF2B MEGF6 MEIS3 MELTF MERTK MFAP2 MFAP4 MFNG MFSD1 MGARP MGAT2 MICAL1 MICAL2 MILR1 MINDY4 MIS18BP1 MLKL MMD MMP14 MMP17 MMP19 MMP2 MMP23B MMP24OS MMP25 MMP28 MN1 MNDA MNMIP1 MOB3A MOB3C MOSPD3 MOXD1 MPEG1 MPP1 MPZL1 MR1 MRC1 MRC2 MROH1 MROH6 MS4A4A MS4A4E MS4A6A MS4A7 MSR1 MT1F MTA2 MTSS1 MUSK MX2 MXD3 MXRA5 MXRA8 MYD88 MYDGF MYH10 MYL11 MYL5 MYO1D MYO1E MYO1F MYO1G MYO5A MYO7A MYO9B MYOZ1 MZB1 NAALAD2 NAALADL1 NABP2 NAGA NAGK NAGLU NAGPA NAIP NANS NBL1 NBPF11 NBPF12 NBPF14 NBPF9 NCAPD2 NCF1 NCF2 NCF4 NCKAP1L NCOA5 NCOR2 NCS1 NDC80 NEB NEK6 NEO1 NF2 NFAM1 NFASC NFKB2 NGFR NHLRC1 NICOL1 NID2 NINJ1 NKD2 NKG7 NLN NLRC4 NLRC5 NLRP3 NMI NNMT NOL9 NOMO3 NOP2 NOP53 NOX4 NPC2 NPFF NPIPA2 NPIPA3 NPL NPR1 NRAS NRBF2 NRBP1 NREP NRG1 NRK NRP2 NRROS NRXN2 NRXN3 NUAK2 NUP210 NUPR1 NYNRIN OAF OAS1 OAS2 OAZ3 OBI1 ODAD3 OGFRL1 OGN OLFM2 OLFML1 OLFML2B OLFML3 OMD OPHN1 OPN3 OPRL1 ORAI1 OSBPL3 OSBPL7 OSCAR OSR1 OSR2 OTOA OTUD1 OTULINL OXT OXTR P2RX1 P2RX4 P2RX7 P2RY10 P2RY13 P2RY6 P2RY8 P3H1 P3H3 P3H4 P4HA3 PABIR3 PAFAH1B3 PAK1 PAMR1 PAN3 PANK2 PAPLN PARP10 PARP14 PARP15 PARP8 PARS2 PARVG PCDHB4 PCED1A PCED1B PCGF2 PCK2 PCNX2 PCNX3 PCOLCE PCSK1N PCSK5 PDCD1 PDCD2L PDE1A PDGFB PDGFC PDGFD PDGFRA PDIA4 PDLIM2 PECR PENK PEPD PEX5 PFKFB3 PFKFB4 PGF PGGHG PGLS PHETA2 PHF13 PHF19 PHF23 PHLDA3 PHRF1 PI16 PI4K2A PI4K2B PI4KB PIERCE2 PIEZO1 PIGA PIK3AP1 PIK3CD PIK3CG PIK3IP1 PIK3R5 PILRA PIM2 PIP4K2A PJVK PKD2 PKNOX1 PKNOX2 PKP1 PLA2G2A PLA2G4A PLA2G7 PLAAT4 PLAGL1 PLAT PLAU PLCB2 PLCB3 PLD2 PLD3 PLEK PLEKHO2 PLGLB2 PLIN3 PLPPR2 PLSCR1 PLTP PLVAP PLXDC2 PLXNA4 PLXNC1 PLXND1 PMAIP1 PML PMM2 PODN PODXL2 POGLUT2 POLD1 POLR2J2 POLR3D POLR3GL POSTN POU2F2 PPFIBP2 PPIB PPIH PPM1F PPM1M PPM1N PPP1R10 PPP1R18 PPP1R9B PPP4C PPT1 PRAF2 PRAM1 PRDM1 PRDM4 PRDM6 PRDX4 PRELID1 PREX1 PRF1 PRICKLE2 PRIM1 PRIMA1 PRKCB PRKCD PRKCSH PRMT2IP PROCA1 PROM2 PROSER2 PRR13 PRR5 PRR7 PRRG4 PRRT3 PRSS23 PRSS36 PRXL2B PSD PSD4 PSMB8 PSMB9 PSRC1 PSTPIP1 PTAFR PTCH2 PTGER2 PTGFR PTGIS PTGS1 PTK2B PTK7 PTN PTPN18 PTPN22 PTPN6 PTPN7 PTPRA PTPRC PTPRJ PTPRO PTX3 PUS7 PWP2 PXDN PYCARD PYCR1 PYGL QPCTL QTRT2 RAB13 RAB31 RAB32 RAB34 RAB37 RAB3C RAB3D RAB3IL1 RAB42 RAB43 RAB5C RAB7B RAB8A RAC2 RAD9A RAI14 RAP1GDS1 RAP2B RARRES1 RARRES2 RASAL3 RASGEF1A RASGEF1B RASGRP1 RASGRP4 RASL11B RASSF2 RASSF5 RASSF7 RBCK1 RBM47 RBP1 RCC1 RCC2 RCN3 RECK RECQL4 REEP4 RELT REM1 RENBP RETN RFESD RFWD3 RGL1 RGS1 RGS10 RGS14 RGS16 RGS19 RGS2 RGS4 RGS9 RHBDL1 RHEBL1 RHOBTB1 RHOG RHOH RIC1 RIGI RIN3 RIPOR2 RNASE6 RNASET2 RNF113A RNF135 RNF166 RNF168 RNFT2 ROBO1 ROBO3 ROR2 RPP25 RPUSD1 RRP1B RSPRY1 RTL3 RTN1 RUBCNL RUNX1 RUNX3 RYR1 S100A11 S100A3 S100A9 S1PR4 SAA1 SACK1D SAMD11 SAMHD1 SAMSN1 SAP25 SARDH SART1 SASH3 SAT1 SAXO2 SBNO2 SCAMP4 SCAND1 SCARF2 SCG2 SCG5 SCUBE2 SDC3 SDF2L1 SEC14L2 SEC61B SECTM1 SEL1L3 SELENOM SELPLG SEMA4A SEPHS2 SEPTIN1 SEPTIN11 SERHL2 SERP1 SERPINA1 SERPINE1 SERPINH1 SESN3 SETDB1 SEZ6L2 SF3A2 SFR1 SFRP4 SGPL1 SH2B2 SH2D2A SH3BGRL SH3BP1 SH3BP2 SH3D19 SH3GL1 SHB SHF SHFL SHMT1 SHMT2 SHOX2 SHPK SHROOM2 SHTN1 SIDT1 SIDT2 SIGLEC1 SIGLEC14 SIGLEC7 SIGLEC9 SIGMAR1 SIN3B SIPA1 SIRPA SIRPB1 SIRPB2 SIT1 SKAP1 SKAP2 SLA SLAMF6 SLAMF8 SLC11A1 SLC12A9 SLC15A3 SLC16A2 SLC16A3 SLC17A7 SLC17A9 SLC18B1 SLC19A1 SLC19A3 SLC1A5 SLC1A7 SLC24A4 SLC25A1 SLC25A17 SLC25A35 SLC25A39 SLC29A3 SLC2A5 SLC36A1 SLC37A1 SLC37A2 SLC37A3 SLC38A5 SLC38A6 SLC39A3 SLC43A1 SLC43A2 SLC46A1 SLC49A3 SLC66A1 SLC67A2 SLC6A13 SLC7A7 SLC9A9 SLCO2A1 SLCO2B1 SLCO4C1 SLIT2 SLIT3 SLITRK6 SLPI SLX4IP SMAD3 SMAD9 SMAP2 SMARCD1 SMOX SMURF1 SNAI1 SNAP29 SNED1 SNTB2 SNX10 SNX30 SNX8 SOAT1 SOCS1 SP140L SPACA9 SPAST SPATA18 SPATA2L SPHK1 SPHK2 SPI1 SPIN3 SPINK5 SPINT1 SPINT2 SPMIP1 SPN SPNS1 SPNS2 SPOCK1 SPOCK2 SPON1 SPON2 SPSB1 SRC SRCAP SRM SRP72 SRPX2 SSC5D SSH3 SSR2 SSTR2 ST14 ST3GAL5 ST8SIA1 ST8SIA4 STAB1 STAC STAC3 STAP2 STARD3 STARD5 STAT2 STAT4 STAT5A STAT6 STEAP1 STK17B STK4 STON1 STRIP1 STX6 STXBP2 SUFU SULF1 SULT1A1 SULT1A2 SUMF1 SUMF2 SUPT3H SUSD2 SV2B SVEP1 SYCE1L SYK SYNE3 SYNGAP1 SYTL1 SYTL3 TADA3 TAF1A TAF1B TAF5L TAGLN TANGO6 TBC1D10A TBC1D10C TBC1D12 TBC1D2 TBC1D2B TBC1D9B TBCC TBCEL TBKBP1 TBX15 TBXA2R TBXAS1 TC2N TCEAL3 TCF21 TCF7 TCIRG1 TCN2 TEAD4 TES TET3 TFPT TGFB1 TGFB1I1 TGFB3 TGFBI THAP3 THBS2 THBS3 THEMIS2 THY1 TICAM1 TICAM2 TIPE1 TIPE2 TIPIN TK2 TKFC TKT TLCD1 TLR1 TLR2 TLR4 TLR5 TLR7 TMC6 TMC8 TMCO6 TMEM102 TMEM106A TMEM108 TMEM119 TMEM160 TMEM184A TMEM191C TMEM200B TMEM216 TMEM220 TMEM222 TMEM225B TMEM233 TMEM236 TMEM240 TMEM255B TMEM37 TMEM45A TMEM51 TMEM59L TMEM60 TMEM64 TMEM81 TMEM86A TMEM86B TMEM98 TMIGD3 TMSB15A TMUB2 TNC TNFAIP2 TNFAIP8 TNFRSF14 TNFRSF1A TNFRSF1B TNFRSF4 TNFSF13 TNFSF14 TNK1 TNK2 TOE1 TOP3A TOP6BL TOR2A TP53 TP53I11 TP53I3 TPBG TPSB2 TPST1 TPX2 TRABD2A TRADD TRAF3IP3 TRAF4 TRAF5 TRAF7 TRAPPC2L TRAPPC6A TREM2 TRIB3 TRIM11 TRIM14 TRIM3 TRIM35 TRIM4 TRIM41 TRIM73 TRIM9 TRMT1 TRMT44 TRO TRPC6 TRPM2 TRPV3 TRPV4 TSEN54 TSHZ2 TSHZ3 TSKS TSNARE1 TSPAN4 TSPAN5 TSPYL2 TTC21A TTC39C TTLL11 TTLL3 TTYH3 TUBB4A TUBGCP3 TUFT1 TWIST1 TWIST2 TXNDC5 TXNRD3 TYMP TYROBP TYW2 U2AF1 UBA7 UBASH3B UBE2L6 UBTD1 UBXN1 UCK2 UCN UCP2 ULK3 UNC13D UNC93B1 UPK3BL1 URB2 USF1 USP18 USP20 USP27X USP3 USP35 USP4 USP42 UTP14A VAMP5 VAMP8 VASH1 VASN VAT1L VAV1 VCAM1 VDR VEGFC VENTX VEPH1 VGLL3 VILL VKORC1 VMO1 VMP1 VNN1 VSIG4 VWA5A VWCE WAS WDFY4 WDR25 WDR53 WDR54 WDR81 WFDC2 WIPF1 WNK3 WTIP WWC1 XBP1 XKR8 XPC XRCC1 XYLT1 YDJC YIF1B YPEL3 ZBTB45 ZBTB48 ZBTB49 ZBTB9 ZC3H12A ZC3H12D ZDHHC1 ZFHX4 ZFPL1 ZKSCAN3 ZMYM1 ZNF101 ZNF142 ZNF175 ZNF180 ZNF185 ZNF2 ZNF212 ZNF217 ZNF227 ZNF26 ZNF275 ZNF283 ZNF286A ZNF324B ZNF341 ZNF384 ZNF398 ZNF416 ZNF43 ZNF45 ZNF468 ZNF469 ZNF473 ZNF485 ZNF486 ZNF503 ZNF510 ZNF517 ZNF524 ZNF543 ZNF567 ZNF581 ZNF584 ZNF598 ZNF600 ZNF607 ZNF613 ZNF616 ZNF625 ZNF628 ZNF646 ZNF69 ZNF70 ZNF703 ZNF710 ZNF738 ZNF746 ZNF761 ZNF773 ZNF777 ZNF783 ZNF786 ZNF79 ZNF790 ZNF792 ZNF814 ZNF816 ZNF836 ZNF85 ZNF891 ZSCAN25 ZSWIM3 ZSWIM4 ZYX
Column: 41467_2025_62593_MOESM4_ESM.xlsx-DEGs_in_fibrosis_region-RZ1_fib

Paper: PMC12325965 (part 1 of 7)
